Paper: PMC8004499
Source: Rummagene, which extracts columns of genes from supplementary tables. Genes are given as human symbols even where the study used another organism, and not in the table's order.

Column: 12032_2021_1490_MOESM5_ESM.docx-0-Gene
Caption: Supplementary file5 (DOCX 18 kb)
Genes (24): AQR, BUD31, CDK10, CDK11A, CLK2, DDX17, DDX39B, DDX46, DHX15, DHX38, INTS3, MBNL2, RBM39, RNPC3, SNRNP48, SNURF, SRSF6, TRIR, TTC14, TXNL4A, U2SURP, YJU2, ZC3H13, ZC3H18

Column: 12032_2021_1490_MOESM4_ESM.docx-0-Gene
Caption: Supplementary file4 (DOCX 17 kb)
Genes (13): ATXN2L, DEPDC5, DLX4, DSP, EMC4, FGD2, MINPP1, NADSYN1, PARP9, PLEKHG5, SNCAIP, WDR33, ZMYND8
